Source: Rummagene, which extracts columns of genes from supplementary tables. Genes are given as human symbols even where the study used another organism, and not in the table's order.

Genes (5): TNIP3, MCOLN2, CD274, EBI3, IL7R
Column: pone.0200147.s001.xlsx-Sheet1-Gene_2
Caption: (**S1 Table**)  Prediction accuracy of gene pairs in human monocytes (GSE47122) identified using Looper.(XLSX)  Click here for additional data file

Paper: PMC6175499
